Paper: PMC9016076
Source: Rummagene, which extracts columns of genes from supplementary tables. Genes are given as human symbols even where the study used another organism, and not in the table's order.

Column: 41419_2022_4818_MOESM1_ESM.docx-0-Gene_symbol
Caption: assay in seven pairs of ESCC and adjacent normal-appearing tissues using a circRNA microarray [**1**]  Supplementary Tables
Genes (10): ANKFY1, ANO5, DOP1B, FAM120B, MAPKAPK3, MAST1, NIBAN2, PRDM5, SLC10A1, ZFHX4
